Paper: PMC6989645
Source: Rummagene, which extracts columns of genes from supplementary tables. Genes are given as human symbols even where the study used another organism, and not in the table's order.

Column: 240_2019_Article_1143.nxml--Unnamed_0
Caption: protocols. The sequences of related primers used in this study are shown in Table **1**  Sequences of related primers for researchNLRP3P38HAS1HAS2HAS3QPNCD44
Genes (5): NLRP3, HAS3, HAS2, HAS1, CD44
